Source: Rummagene, which extracts columns of genes from supplementary tables. Genes are given as human symbols even where the study used another organism, and not in the table's order.

Genes (573): ABCA6, ABCC12, ACE2, ACKR4, ACO1, ACSL1, ACSL5, ACSL6, ACVRL1, ADAM19, ADAM28, ADAM8, ADAMTS20, ADAMTSL3, ADAR, ADRB2, AFP, AGO2, AIM2, AKAP7, ANKDD1A, ANKRD55, APBA2, APOB, APOBEC3G, APOH, APOL1, APOL2, APOL3, APOL4, APOL5, APOL6, ARB2A, ARHGDIG, ARL14, ART3, ASPHD2, ATPSCKMT, B3GAT2, BAK1, BATF2, BCL2A1, BCL2L13, BCL2L14, BDNF, BFSP1, BIRC3, BLZF1, BMP2, BMP8A, BPIFB2, BRIP1, BST2, BTC, BTLA, BTN3A1, BTN3A2, BTN3A3, C10orf71, C11orf87, C14orf132, C16orf82, C1R, C1S, C2CD4A, C4BPB, CA3, CADPS, CAPN6, CARD14, CARD16, CASP1, CASP14, CASTOR2, CBX5, CCL5, CCL7, CCR4, CCRL2, CD1B, CD274, CD36, CD38, CD48, CD69, CEACAM1, CEP78, CFAP54, CFAP65, CFHR2, CFHR4, CFLAR, CH25H, CHL1, CLC, CLEC2B, CLEC4G, CLEC7A, CMPK2, CMTM4, CMTR1, CNP, COL6A6, CPA2, CPLX1, CPNE5, CR2, CSF1, CSRNP1, CST1, CX3CL1, CXCL10, CXCL11, CXCL13, CXCL14, CXCL3, CXCL8, CXCL9, CYP1A2, CYP24A1, CYP26B1, CYP2J2, DAPL1, DCSTAMP, DDC, DDX60, DDX60L, DENND5B, DHX58, DLG2, DLL4, DNAH11, DOK5, DSCAML1, DTX3L, DUOX2, DUOXA2, DUSP5, DYNC2H1, EDN1, EDNRA, EHD4, EIF2AK2, ELOVL7, EMP1, EPSTI1, ERAP2, EREG, ERP27, ETV7, EVC, F5, FAM107A, FAM3B, FANCA, FBXO6, FCGR2A, FCGR2B, FCGR3B, FGD2, FHL5, FMO5, FOSB, FOSL1, FRMD3, FXYD6, GAL, GATA2, GBP1, GBP2, GBP3, GBP4, GBP5, GCA, GCH1, GDF11, GFRA2, GIMAP2, GJC1, GJD3, GLIPR1, GLP1R, GLRX, GMPR, GNB4, GNG2, GOT1L1, GPATCH11, GPR35, GPR61, GPT2, GRIA1, GRIA4, GRK1, GSDMB, GTPBP1, GTPBP2, GZMK, H2AC4, H2AC6, H2BC21, H3C8, H4C1, H4C8, HAVCR2, HBEGF, HDX, HELB, HELLS, HELZ2, HERC5, HERC6, HES4, HESX1, HHIPL1, HK2, HLA-E, HLA-F, HMCN1, HOXD10, HOXD12, HS3ST1, HSD11B1, HSD3B2, HSH2D, HSPB9, HTR2B, IDO1, IFI16, IFI27, IFI35, IFI44, IFI44L, IFI6, IFIH1, IFIT1, IFIT2, IFIT3, IFIT5, IFITM1, IFITM2, IFITM3, IFNL2, IGFBP4, IGFBPL1, IGLL5, IL15, IL15RA, IL18BP, IL1RN, IL22RA1, IL32, IL36G, IL38, IL4I1, IL6, IL7R, IRAK2, IRF1, IRF7, IRF9, ISG15, ISG20, ISLR, ITGAE, ITPRIP, JADE2, JAK2, KCNG2, KERA, KIAA0040, KLC3, KLHDC7B, KLHL36, KRT24, KRTAP4-11, KRTAP4-3, LAG3, LAIR1, LAMB4, LAMP3, LAP3, LCK, LCNL1, LDB2, LGALS3BP, LGALS9, LGMN, LHX2, LIF, LIFR, LILRA4, LILRB5, LMO2, LOC100129098, LPAR6, LRRC19, LRRC31, LRRC4C, LSAMP, LY6E, LYPD5, MASTL, MCF2L2, MCUB, MDK, MGAT3, MICAL1, MICB, MILR1, MIOX, MLKL, MMP13, MOV10, MRLN, MT1F, MT1G, MT1M, MT1X, MT2A, MT4, MTURN, MUC13, MUC17, MX1, MX2, MXD1, MYD88, MYLK3, MYOZ2, NAGS, NANOS2, NAPA, NCF1, NCKAP1L, NCOA7, NDUFAF8, NEURL3, NFE2L3, NLRC5, NLRP6, NMI, NOCT, NPBWR1, NRCAM, NRG2, NSMF, NT5C3A, NT5E, NUB1, NUDT3, NUPR1, NUTM2B, OAS1, OAS2, OAS3, OASL, ODAM, OGFR, OIT3, OPTC, OPTN, OR1J2, OR3A2, OTOF, PABIR3, PAPSS2, PARP10, PARP12, PARP14, PARP3, PARP8, PARP9, PATL2, PCGF5, PDCD1LG2, PDE4DIP, PDGFRL, PF4V1, PHF11, PHLPP2, PIK3AP1, PIK3CG, PLAAT2, PLAT, PLAUR, PLCD4, PLCL1, PLEK2, PLEKHA4, PLSCR1, PLSCR2, PMEL, PML, PNLIPRP1, PNPT1, POLRMT, POM121L2, POTEM, PPM1J, PPM1K, PPP1R16B, PRADC1, PRB1, PROCR, PRR32, PSMB8, PSMB9, PTGDR, PTPRH, PTPRR, PWWP3B, QPCTL, RAB4B, RABGAP1L, RAPGEF4, RASD1, RASGRP3, RBM11, RELT, REPS2, RGR, RGS1, RGS9BP, RICTOR, RIGI, RNASE11, RNASE3, RNF114, RNF213, RSAD2, RTP4, RUBCNL, RUNDC3B, S100Z, SAMD9, SAMD9L, SCIN, SCN4B, SCN5A, SCO2, SDR9C7, SEC16B, SECTM1, SELL, SEMA6B, SERPINE1, SERPING1, SH2D1B, SH2D4B, SHFL, SHISA5, SHOC1, SIDT1, SLAMF7, SLAMF9, SLC12A3, SLC15A3, SLC16A1, SLC16A4, SLC22A11, SLC25A28, SLC25A41, SLC26A4, SLC27A3, SLC27A6, SLC28A1, SLC51B, SLFN12, SMCHD1, SMLR1, SNORC, SOCS1, SOCS2, SOX9, SP100, SP110, SP140, SP140L, SPATA33, SPI1, SPON1, ST6GALNAC5, STAB1, STAR, STARD4, STARD5, STAT1, STAT2, STS, STX11, SUSD3, SYN1, SYNPO2, TAFA1, TAGAP, TAP1, TAP2, TAS2R38, TCIM, TDRD5, TDRD7, TEDC1, TENT5A, TESPA1, TFEC, TFF1, TGM1, TGM2, THEMIS2, TLR10, TLR2, TLR3, TMEM106A, TMEM114, TMEM140, TMEM171, TMEM229B, TMEM268, TNFAIP2, TNFAIP3, TNFRSF10A, TNFRSF10D, TNFSF10, TNFSF13, TNFSF13B, TNIP3, TNNC2, TOR1B, TPCN1, TPO, TRAFD1, TRANK1, TRIB2, TRIM14, TRIM21, TRIM22, TRIM25, TRIM31, TRIM38, TRIM40, TRIM5, TRIM50, TRIM69, TTC39B, TYMP, UBASH3A, UBE2L6, UBQLNL, UCKL1, UNC13D, UNC93B1, USHBP1, USP18, VPS37D, WARS1, WDR64, WHRN, WWOX, XAF1, XRN1, ZBP1, ZDHHC14, ZFYVE26, ZMAT3, ZNF354C, ZNF491, ZNF527, ZNF595, ZNF618, ZNF683, ZNF704, ZNFX1
Column: mmc3.xlsx-DEG_BN59-Unnamed_0; mmc3.xlsx-DEG_BN59-gene

Genes (361): AAR2, ABHD17A, ABL2, ABT1, ACAN, ACOT6, ACOX3, AFF1, AFP, AGBL1, AKAP3, ALDH1A2, ALKBH3, ANKRD13A, AP4B1, ARHGAP24, ARHGAP31, ARHGEF19, ARL16, ARL2BP, ASB17, ASIC2, ATP6V1H, AURKA, AURKAIP1, B3GALT5, BABAM2, BAD, BIRC5, BOLA3, BRPF1, BUD13, C1QTNF2, C1orf50, C22orf15, C4BPB, C6orf136, CA10, CABS1, CADM3, CBFB, CCDC12, CCNB2, CD101, CDCA5, CDIP1, CDK13, CDK5RAP3, CDK7, CDR2L, CDX1, CENPL, CEP70, CEP89, CHAF1B, CHAT, CHMP2A, CHRNA2, CHRNA3, CIAO2B, CKS2, CLPP, CLTA, CMTM7, COG4, COL25A1, COMMD1, COP1, COPG1, COQ7, COX10, CPLX1, CPNE1, CPVL, CRH, CRHR1, CST1, CT83, CUL1, CUL3, CUX2, CYB561D2, CYBA, CYREN, CYSLTR2, CYTH2, DAP3, DCTN1, DESI2, DGAT2, DHDDS, DHPS, DMWD, DNAJB6, DNAJC8, DNASE1L1, DND1, DOC2A, DOP1B, DROSHA, DYNLRB1, ECI1, EDC4, EIF2B2, EIF5A2, ELP4, EMX1, ENGASE, ERICH1, EYA3, FAM163A, FAM20C, FASTKD4, FASTKD5, FCMR, FCRL4, FGD4, FGL2, FLAD1, FLYWCH2, FTSJ3, GALNT1, GLCCI1, GLG1, GMEB1, GPR18, GPR82, GRB7, GRIA2, GTF2IRD2, HAPLN2, HBZ, HDAC8, HECTD3, HEMK2, HGF, HOXC10, HPCAL1, HSD17B12, HSPA2, HTR3B, HTT, IDH3B, IL34, ING2, INKA1, IQGAP1, ITPKA, KANK2, KCNC1, KCNJ16, KCNJ8, KIF18B, KIF1A, KRT75, KRT76, LAMP1, LANCL2, LAPTM4A, LARGE1, LENG8, LGALS13, LHFPL3, LIME1, LNPEP, LRRC39, LRRC66, LUZP2, M6PR, MACF1, MAGEB4, MAPRE1, MBD4, MEA1, MGP, MID1IP1, MLYCD, MNAT1, MND1, MORC2, MRPL14, MRPL36, MRPL46, MRPS17, MTLN, MTNAP1, NAA35, NANP, NBDY, NDUFS2, NEURL1, NFU1, NIF3L1, NKTR, NOL3, NOP16, NOXO1, NR2C2AP, NUMB, OR12D2, ORMDL1, OXSM, P2RX2, P2RX5, PAQR8, PARD3, PARL, PCBD2, PCGF3, PCSK9, PDAP1, PDZD9, PEX39, PHRF1, PLA2G4D, PLCG1, PLG, POLR2C, POP4, PPP1R1B, PPP1R27, PPP1R35, PPP6R2, PQBP1, PRKCI, PROX2, PRPSAP1, PRR32, PSMA7, PSMB1, PSMB5, PSMD2, PSMD4, PSMD6, PSMG3, QPCTL, RAB13, RABGAP1, RAE1, RAPGEF4, RASGEF1B, RBMX2, RFX1, RHOBTB2, RIC3, RIMKLA, RNF113A, RNF144A, RNF20, RNPEPL1, RPH3A, RPS19BP1, RPUSD3, RRP8, RTP3, RUFY1, SAE1, SAFB, SCAF11, SCAF8, SCARF1, SDK1, SEMA4A, SERPINB6, SESTD1, SETD4, SF3B2, SHPK, SIK3, SIX3, SKIC2, SLAMF8, SLC18A3, SLC20A1, SLC27A6, SLC35E3, SLC7A4, SMIM10L1, SMIM7, SMR3B, SNAPC2, SNRNP40, SOFU1, SOX10, SPAG7, SPANXB1, SPIN3, SPPL3, SRGAP2C, SSNA1, STAMBPL1, SUV39H1, SVBP, SYNCRIP, SYT17, TAX1BP1, TBC1D10A, TBC1D12, TBC1D30, TBX20, TCEAL3, TFR2, TGS1, THOC5, THRAP3, TIGD5, TIMM8B, TIMMDC1, TLCD2, TLE2, TMEM101, TMEM120A, TMEM132D, TMEM216, TMEM39B, TMEM86A, TNC, TPX2, TRAK1, TRAPPC5, TRMT1, TSGA10IP, TUBG1, UBE2C, UBE2J2, UBE2S, UBXN1, UIMC1, UMPS, UNC13C, URM1, USP44, UTP11, VDR, VIRMA, VN1R1, WDR26, WDR59, WNT5B, XPA, YBEY, YJEFN3, ZCCHC2, ZCWPW1, ZDHHC4, ZFYVE19, ZFYVE21, ZIC4, ZMAT1, ZNF14, ZNF141, ZNF16, ZNF205, ZNF211, ZNF230, ZNF445, ZNHIT3, ZPBP2, ZSCAN25, ZSWIM4, ZWINT
Column: mmc4.xlsx-black-Unnamed_0

Genes (556): A2ML1, AATF, ABCA12, ABCG8, ABHD12, ABI3, ACAA2, ACADVL, ACAT2, ACOX1, ACR, ACSM1, ADAMTS5, ADCY3, AFMID, AFTPH, AGAP2, AKNAD1, AKR1B10, ALKBH6, ALOX12, AMMECR1L, AMOTL1, ANKRD1, ANKRD22, ANO1, ANXA1, AP2S1, AP3M2, APBB1IP, APEX2, APOC1, ARAP3, ARHGAP29, ARPC2, ARTN, ASIC4, ATG5, ATP1B4, ATP4A, ATP6V1B2, ATP6V1C1, ATP6V1G2, B3GALT1, B3GAT3, BANP, BEST2, BHLHE22, BLOC1S2, BRMS1, BRWD3, BTK, BUB1, BZW1, C11orf86, C11orf87, C19orf12, C19orf47, C3orf80, C9orf43, CA9, CACNA2D3, CALHM2, CALML5, CAMK1, CAMK1G, CARD11, CASKIN1, CASP9, CATSPERT, CAVIN3, CBX8, CCL18, CCNB3, CD19, CD1E, CD247, CDA, CDC14C, CDC34, CDC37, CDC6, CDH10, CDHR1, CDYL2, CEMIP, CERS3, CHAC2, CHCHD7, CHST11, CHURC1, CLEC4A, CLIC3, CLK2, CLMB, CLN6, CLNK, COL13A1, COL15A1, COL6A1, COMMD4, CPSF4, CPSF6, CPTP, CRISP3, CRISPLD2, CRYGD, CSGALNACT1, CTNNA1, CTPS1, CUBN, CWC15, CXCL1, CYP2B6, CYP2U1, CYP4F8, DAGLB, DAXX, DCTN2, DDO, DDX17, DDX53, DGKA, DGKG, DIRAS3, DLC1, DMBX1, DMRTA1, DNAJB1, DNAJC9, DNASE2, DNM1L, DPPA4, DUX1, DYNLT3, E2F2, E2F4, ECD, EFCC1, EFNB2, EIF5, EMC10, EMC3, EMILIN1, EN2, EPHX4, ERI2, ESR1, ETFDH, EVI2A, EXOC3, EXOSC3, EXOSC4, FAM120C, FAM124B, FAM133A, FAM135B, FAM186B, FAM194C, FAM229A, FASTKD3, FATE1, FBXO46, FCRLB, FDPS, FEM1A, FGA, FGF3, FLII, FLOT2, FN3KRP, FNBP1, FPR2, FPR3, FTHL17, FUT1, GABRA6, GBA3, GCNA, GINM1, GJB6, GNAZ, GOLGA2, GOLGA4, GP1BA, GPC3, GPRASP1, GRSF1, GSG1, GTF2A2, GTF3C5, GYPE, H2AC8, H2AX, HAUS5, HCK, HCN3, HDAC1, HEBP2, HFE, HHEX, HLA-DPA1, HLA-DRB1, HMGB4, HMOX2, HNRNPK, HPS6, HR, HRAS, HS6ST3, HTR1A, HTR2C, HTR6, HYAL1, IGDCC4, IGSF11, IGSF9, IL2, ILKAP, INVS, IP6K2, IRAK3, ITCH, ITSN1, JAKMIP1, JARID2, KASH5, KBTBD11, KCNB1, KCNJ15, KCTD13, KDM5D, KHDC4, KIF17, KIR2DL3, KLF16, KLHDC4, KPLCE, KPNA1, KRT10, KRT14, KRT36, KRT84, KRTAP1-5, KRTAP3-1, LAD1, LALBA, LAMTOR1, LCMT1, LDAF1, LILRA1, LIM2, LIPC, LMAN2L, LMBRD1, LMTK3, LOC102724250, LPAR4, LPAR5, LRIG2, LRRC7, LYPD3, LZIC, MAD1L1, MANBAL, MAP3K6, MAPK13, MAPK8IP1, MBD6, MBNL1, MCF2L2, MCM9, MED12, MED22, MELK, MEST, METTL18, METTL6, MFGE8, MGAT4B, MIB2, MICU1, MIEN1, MIOS, MITF, MOCS1, MPDU1, MPHOSPH6, MREG, MRPS11, MSRB2, MSX2, MUC5AC, MUC5B, MYL10, MYO19, NAA11, NAT1, NAT2, NCBP1, NCBP2AS2, NCBP3, NDOR1, NDST2, NDUFAF1, NDUFB4, NEMP2, NFKBIL1, NKAIN4, NLRP10, NMUR1, NOL12, NPTX2, NPY2R, NQO2, NTAN1, NTHL1, NXNL2, OAZ3, OFD1, OPRK1, ORC1, OSBPL1A, OSBPL2, OSBPL7, OSR1, OVOL2, OXLD1, PARVG, PAX8, PCDH7, PCDHB7, PCYT1A, PDE1C, PDK4, PDZD11, PDZRN3, PFN1, PGK2, PGR, PHKA1, PIAS3, PIF1, PIK3C3, PLAC8L1, PLCB1, PLCB2, PLP1, PLPBP, PNCK, PNISR, POLR1H, POLRMT, POP1, POU2AF1, POU2F1, PPDPF, PPP1CA, PRAG1, PRDM11, PRDM7, PRELID1, PRELP, PRKCZ, PRLHR, PRPF4, PRRX1, PRSS3, PRSS53, PSMC3, PSMC6, PSMD13, PSORS1C2, PSRC1, PUM1, QPCT, RAB11A, RAB5B, RABEP2, RALGAPA1, RALY, RAMP3, RAP1GDS1, RASGEF1C, RASSF9, RAVER1, RBM45, RCAN2, REPS1, RFX6, RGS18, RIPPLY1, RMP64, RNF138, RNF152, RNF181, RNF183, RNF212B, RNF7, RPAP2, RPL39L, RPP25L, RRP36, S100A10, S100A6, S100A8, S1PR1, SACK1G, SALL4, SCAND1, SCG2, SCNN1G, SDCCAG8, SDHAF2, SEC22B, SEC31B, SERPINB5, SHC4, SHISAL2A, SLC10A3, SLC25A20, SLC30A7, SLC35B4, SLC45A4, SLC5A12, SLC9A6, SLIT1, SLPI, SMC1B, SMIM1, SMIM3, SMYD1, SNAPIN, SNRPA, SNX1, SOBP, SPAG9, SPATA25, SPATS1, SPIN4, SPINK13, SRCIN1, SS18L2, SSR2, STARD8, STATH, STKLD1, STX5, STXBP5, SUGT1, SULT2A1, SULT2B1, SUPT4H1, SYNGAP1, SYNGR1, SYT9, SYTL4, TACR2, TAS2R8, TBC1D7, TCEANC2, TDRD5, TECTA, TELO2, TEX55, TGFB1I1, TGFBR2, TGM5, THNSL2, THUMPD2, TIAL1, TIGD1, TIGD2, TM4SF4, TMEM154, TMEM184A, TMEM235, TMEM238, TMEM26, TMEM273, TMPRSS11E, TNFSF9, TOLLIP, TOM1, TOM1L2, TP53I3, TPRN, TPSB2, TRAPPC10, TRARG1, TRIL, TRIM7, TRIP11, TSKS, TSLIG1, TSPYL6, TSSC4, TST, TTLL12, TTYH1, TWF2, TXNDC17, TYRO3, UBE2H, UBE2I, UBE2M, UBE2N, UBE2NL, UBN1, UCHL3, UFD1, UPK1B, UQCC4, VAMP3, VAMP8, VANGL1, VDAC2, VN1R4, VPS26A, VPS41, VPS45, VSIG10, VSIG4, VWA5B2, WASF2, WASHC3, WDR1, WDR24, WNT16, WNT4, XCR1, YOD1, ZBED2, ZC3H13, ZC3H3, ZDHHC19, ZFAND2B, ZFHX2, ZFP14, ZFP62, ZGPAT, ZMYM6, ZNF157, ZNF185, ZNF326, ZNF407, ZNF490, ZNF500, ZNF682, ZNF7, ZNF700, ZNF804B, ZNF81, ZNF814, ZNF830, ZP1
Column: mmc4.xlsx-green-Unnamed_0

Genes (174): ACTL7A, ACTRT2, ADAD1, ADAM11, ADARB2, AGER, AGPAT2, AKAP4, ALAS2, ALKAL2, ALPI, AMN, ANGPT2, ANGPTL1, ANKRD34C, ASPG, ATP2B3, BCO1, BRCA2, C4orf17, CA4, CACNA1H, CACNB4, CBY2, CCDC169, CCL25, CDH4, CGREF1, CHI3L2, CHRDL2, CHST1, CNTN1, CNTN6, COL26A1, CRACD, CSF3, CSN1S1, CTRL, CYLC1, DAAM2, DEFA4, DEFB108B, DEFB127, DMRTB1, DOK7, EMID1, ESS2, FAM162B, FAM217B, FAM47A, FCGR1A, FKBP14, FLT3LG, FRRS1, GALR1, GAPDHS, GARIN6, GHRH, GNB3, GOLGA6L2, GPC2, GPR158, GPR17, GPR25, GRIN2D, HMCN2, HOXB13, HRC, HSD11B1L, HTR1F, IDI2, IGDCC3, IGFL2, IGSF1, IL4, IPO11, IRX4, KCNK13, KCNMB2, KCNU1, KLHL40, L1TD1, LASP1NB, LCN10, LGALS14, LOC730098, LOXL2, LRRC55, LRRC74B, MAGEA10, MGAT4D, MMRN1, MSX1, MTNR1B, MYBPC1, MYH16, MYH7, NCAPH2, NEURL2, NFKB2, NOP53, NSG2, NXPE1, OPN5, OPRD1, OR2M4, OR6A2, PAPOLB, PCSK2, PDZK1, PEAR1, PFKFB1, PIP5KL1, PPP1R9B, PPP4R3C, PTPRC, RAB9B, RBMXL2, REXO1, RFTN2, RHOXF1, RNF182, ROR1, RTKN2, RUNX3, RXFP2, S100A5, SALL1, SCN2A, SCN7A, SERP2, SERPINA10, SLC12A1, SLC16A10, SLC17A6, SOX14, SP5, SP8, SPINK4, SPMIP10, SPOCK1, SPZ1, STBD1, SYNGR4, TAAR2, TAF5, TAGLN, TBC1D21, TDRD12, TERB1, TGIF2LY, THAP8, THEM5, TIFAB, TMEM255B, TMEM52B, TRIM42, TRPC5, TRPM3, TTC28, TUBB1, TYROBP, UGT1A1, UGT3A1, UNC79, USH2A, WFDC13, ZNF160, ZNF497, ZNF579, ZNF80, ZNF827, ZNF853, ZSWIM5
Column: mmc4.xlsx-greenyellow-Unnamed_0

Genes (301): ABCA2, ABCB4, ABLIM3, ADM2, ADSS1, AK2, AKAP6, ALG12, ALK, ALX1, AMIGO2, ANGPTL2, ANKRD29, ANKS4B, ANXA4, APOC3, ARCN1, ARHGAP9, ARHGEF4, ARID3A, ART1, ASB11, BHLHA15, BLID, BRD10, BRPF3, C11orf42, C20orf96, C2orf72, CACNA2D1, CAD, CAGE1, CALHM3, CAMTA2, CAPZA3, CATSPERG, CATSPERH, CCDC187, CCSAP, CD300C, CD93, CDX2, CGRRF1, CHRDL1, CHRNA4, CLCN7, CMTM2, CNKSR3, COL22A1, COL4A2, COPB1, CPB2, CPNE9, CST9, CST9L, CYB5R5, CYBB, DACH1, DACH2, DAPK2, DCAF4L2, DCX, DDIT4L, DHH, DIO2, DIPK1C, DISP2, DLEU7, DMBT1, DMGDH, DPYSL4, E2F6, EHBP1, EIF4EBP1, ELAPOR2, ELMO1, EMC1, EMCN, ENTPD2, EPHA3, EPYC, ERC2, ERG, ERN1, ERO1B, EXOSC6, FAM186A, FMNL2, FN1, FNDC4, FNDC8, FOLR3, FOXB1, FOXC2, FZD7, GABRR3, GBF1, GFPT1, GFRA1, GIMAP4, GML, GMPPA, GPR176, GRB10, GREM2, GSDME, GSPT1, HERPUD1, HILPDA, HKDC1, HSD17B2, HSD17B3, HYOU1, IGHMBP2, IL33, IRF2BP2, ITGA10, ITGAD, ITIH5, ITLN1, ITSN2, JMJD6, KCNQ2, KRT32, KSR2, L3MBTL2, LAT2, LCAT, LCE2B, LCE3D, LDHA, LIN9, LOXHD1, LRRC52, LRRC61, LYPD1, LYSMD3, MAFB, MAFG, MAGEA12, MAGT1, MANF, MELTF, MFHAS1, MFSD11, MICAL2, MNT, MPV17L2, MSL1, MTRF1, MUS81, MYLK2, NEU4, NEUROD4, NIBAN1, NTMT1, NTN5, NXN, NXPH1, NXPH2, ODR4, OGFOD1, OLFM3, OLFML3, OR2B2, OR2F1, OR51B2, OR51M1, OR5H1, OR5V1, OSGIN1, OSGIN2, OTUD1, PAK4, PALMD, PCDH15, PCGF1, PFKFB2, PHGDH, PIGA, PIM1, PINX1, PKHD1, PLCB3, PMEPA1, PNPLA1, POLA1, POLR3D, POPDC3, POU2AF3, POU3F2, PPARGC1A, PPM1A, PPP1R13L, PPP2R2D, PRELID3A, PRKCQ, PROKR2, PRSS16, PTPN9, PVRIG, PXDC1, RAB3B, RARB, RBP2, REN, RGL3, RHAG, RPE65, RSRC1, RSRP1, RTTN, SCD, SCG3, SCN1B, SCN4A, SDC2, SDCBP, SDF2L1, SEC61A1, SEL1L, SERINC2, SERPIND1, SFI1, SH2D5, SHBG, SIAH3, SLC1A5, SLC22A15, SLC22A6, SLC38A11, SLC39A14, SLC49A3, SLC52A2, SLC5A1, SLC6A8, SLC7A5, SLITRK3, SNX16, SNX18, SPATA12, SPCS2, SPIRE1, SRPRA, SRPX, SRRD, SRXN1, ST8SIA2, SURF4, SYDE1, TBATA, TBC1D28, TEF, TFPT, THSD4, TM9SF3, TMEM185B, TMEM39A, TMEM50B, TMEM87A, TMPRSS13, TNMD, TPM1, TPP1, TRH, TRIB3, TRIM35, TRIM46, TRIML1, TTC17, TTR, TUBA8, TULP2, TXNDC15, UBOX5, UGP2, UHRF2, UTF1, UTS2, UXS1, VAV2, WNT2B, YRDC, ZBTB21, ZC3H7B, ZHX1-C8orf76, ZKSCAN2, ZMYM3, ZNF354B, ZNF429, ZNF506, ZNF583, ZNF596, ZNF71, ZNF740, ZNF749, ZNF75D, ZNF76, ZNF763, ZNF782, ZYX
Column: mmc4.xlsx-pink-Unnamed_0

Genes (543): A2M, ABCC11, ACP4, ACSM2B, ACSS3, ADAMDEC1, ADAMTSL5, ADCY2, ADIG, ADRA1B, AGTR2, AHR, AJM1, AKIRIN1, AKR1E2, ALG10, ANAPC10, ANKLE1, ANKRD12, AP1AR, APC2, APP, ARFGAP3, ARHGAP5, ARL6IP6, ARPC3, ASF1A, ASGR1, ASIP, ASPH, ATAT1, ATF1, ATMIN, ATP10D, ATP6V0A1, ATXN2L, ATXN7L1, AVL9, AVP, BARHL1, BCL2L10, BHMT, BMP15, BMPR1A, BOC, BOLA2, BRD1, BRI3, BRINP3, C10orf88, C11orf58, C17orf100, C5orf34, C6orf58, CABIN1, CAMK2A, CAPZA2, CASP12, CBLL1, CCAR1, CCDC117, CCDC186, CCDC7, CCNF, CCNJ, CD300LG, CD52, CDC50A, CDKN1B, CDKN2AIP, CELF5, CENPA, CFHR4, CHEK2, CHL1, CHUK, CLDN14, CLECL1, CLPS, CMA1, CMC1, CMTR2, CNBD2, CNBP, CNOT2, COA6, COL10A1, COL20A1, COMMD9, CORO2A, COX7B2, CPA5, CPEB1, CPEB4, CRAMP1, CRBN, CREBZF, CRIM1, CSF2RA, CSNK1A1, CSNK1G1, CST8, CSTF1, CTIF, CTNNB1, CTRC, CX3CR1, CXCL5, CXCR5, CYLC2, CYP4F22, DCAF10, DCPH1, DERL1, DLX2, DLX5, DNAJB4, DNAJC5B, DRD4, DYNC1LI1, DYRK2, E4F1, EBAG9, ECT2, EIF1AY, EPC2, ERAP1, ERICH6, ERVW-1, ESM1, EXD3, FABP7, FAM91A1, FAR1, FBXL14, FBXL17, FBXL6, FBXO10, FBXO27, FCGR2C, FGF19, FHIP1B, FIBCD1, FKBP10, FLCN, FMNL3, FRK, FRMD7, FSD2, FUOM, GABRA3, GAL3ST3, GAREM2, GBX2, GEN1, GFAP, GLTPD2, GLYR1, GNAO1, GOLGA7, GOLPH3, GPM6A, GPR101, GPR37, GPR4, GPR55, GRID1, GRINA, GUCA2B, GYPB, H1-7, H4C7, HAAO, HAPLN4, HASPIN, HBE1, HCCS, HDIP1, HIGD1A, HMGN1, HMHB1, HNMT, HNRNPDL, HNRNPH1, HORMAD1, HOXA6, HOXB9, HOXD12, HRG, HRH2, HRH4, HSF2BP, HSPB2, HTATIP2, IBTK, ID2, IFNA21, IL11, IL13, IL1RAP, IL22, IL23R, ILRUN, IMPG1, INSIG1, INSL6, INSM2, IQSEC3, IREB2, IRF4, ISM1, ITGB1BP2, ITGB8, ITM2C, ITPRID2, JMJD1C, JUN, JUND, KANSL1, KANSL2, KCNC4, KCNN1, KCNN3, KCTD19, KDSR, KIAA0513, KIF16B, KIF19, KLF10, KLF5, KLHL28, KLK15, KLRG1, KPNA4, KRCC1, KRR1, LATS1, LDHAL6B, LDHC, LELP1, LHX3, LIPJ, LIX1, LMOD3, LOC728743, LOXL3, LPIN3, LRIG3, LRRC38, LRRFIP1, LTC4S, LYPD8, MAL2, MANEA, MAP3K7CL, MAP4K1, MAPK4, MARCKS, MARF1, MBIP, MBTPS2, MCPH1, MCTP1, MED17, MED29, MFAP4, MIA2, MIDEAS, MIS18BP1, MITD1, MKX, MMD2, MMP27, MPP4, MS4A12, MS4A6A, MT3, MTRR, MUC7, MXD3, MYO10, MYOD1, MYSM1, NACC1, NAPG, NAT16, NDE1, NIP7, NIPSNAP3A, NLGN4Y, NOBOX, NOC3L, NOSTRIN, NOTCH2, NPTN, NR1D2, NR1I2, NR2E1, NRSN2, NSUN6, NTRK2, NUP160, NUP50, NUTM1, NYAP1, OBI1, OLFM4, ONECUT3, OR1D2, OR1E1, OR8B8, ORC3, OVGP1, PABPC4L, PCDHB4, PCDHGA8, PCDHGC3, PCMTD1, PDE1B, PDX1, PER3, PEX12, PGRMC2, PHF13, PHF14, PHF2, PHF21A, PIGK, PIK3CG, PKD2L2, PLAGL2, PLPP4, PODN, POGLUT2, POLK, PON1, POT1, PPCS, PPFIBP1, PPIL3, PPM1M, PPP1CB, PPP1R8, PRELID3B, PRG2, PRKCA, PRKD3, PRPF39, PRR35, PRXL2A, PSAPL1, PSMB6, PTH1R, PTPRCAP, PUS10, PWWP2A, PXT1, RAB10, RAB14, RAB6A, RAB7A, RAD51AP1, RASSF3, RASSF7, RBFOX1, RBM25, RBM26, RBM39, RBM41, RBSN, RCE1, RCN1, REEP3, RELL1, RELL2, RFK, RFPL2, RFX7, RGS19, RHOJ, RINT1, RMP24, RNF11, RNF144B, RRN3, RSKR, RUFY3, S100B, SAR1A, SASH3, SAV1, SCAMP1, SCARF2, SCTR, SEC23A, SEC23B, SEC24D, SECISBP2L, SELP, SERPINI2, SH3GL2, SHISA7, SHKBP1, SIAH2, SIKE1, SIRPG, SLC10A1, SLC17A9, SLC1A3, SLC22A1, SLC30A8, SLC38A12, SLC50A1, SLCO1A2, SLX4IP, SMARCE1, SNAI3, SNRNP27, SNX19, SNX27, SOAT1, SP2, SP3, SPATA22, SPATA31C2, SPEM1, SPMIP8, SPRED2, SPTY2D1, SRARP, SRP19, SRSF11, SSBP1, SSH1, SSTR3, ST3GAL2, ST8SIA3, STAM, STAM2, STX16, STXBP3, SUMO4, SYMPK, SYP, SYTL5, TAF4B, TAF5L, TAFA5, TASOR2, TCAIM, TCEAL9, TCF12, TCL1B, TEX29, THAP5, THAP6, THAP9, THRA, TIGD6, TLR8, TMED5, TMEM150B, TMEM161B, TMEM169, TMEM209, TMEM33, TMF1, TMSB4Y, TMT1B, TNFRSF11A, TNFRSF13B, TNFRSF13C, TNFSF15, TNS2, TOP3A, TP53RK, TPRA1, TPSD1, TRAF3IP3, TRAPPC13, TRNT1, TSEN15, TSPAN31, TVP23B, TXNDC9, UBA3, UBASH3A, UBE2W, UBTD2, UHMK1, UNC45B, UNC5C, USH1G, USP1, USP29, VAPB, VCPKMT, VENTX, VTA1, WDR44, XIAP, XPNPEP2, XPOT, XRCC4, YAP1, YES1, YIPF4, YIPF5, YME1L1, ZBTB39, ZDHHC21, ZFAND1, ZFX, ZFY, ZIC1, ZNF10, ZNF12, ZNF215, ZNF23, ZNF253, ZNF268, ZNF414, ZNF431, ZNF461, ZNF550, ZNF571, ZNF587, ZNF677, ZNF680, ZNF689, ZNF696, ZNF718, ZNF765, ZNF776, ZNF777, ZNF787, ZNF837, ZNF84, ZNF90, ZNF93, ZNRF2, ZXDB, ZZZ3
Column: mmc4.xlsx-yellow-Unnamed_0

Paper: PMC13015225
